Paper: PMC9912514
Gene lists read by software from the paper's tables and supplementary files (Rummagene). Names were converted to human gene symbols, whatever the organism studied; row order is not kept.

Column: 12986_2022_Article_722.nxml--Gene_name
Caption: Total RNA from the cells was extracted using Trizol reagent (cat. No. **1**)  Primer list for quantitative real-time PCRF4/80TNFαMCP1IL-1βTGF-β1IL-6IL-18SRASRB1CD36ABCA1ABCG1NF-κBGAPDH
Genes (8): GAPDH ABCA1 ABCG1 SCARB1 IL6 CD36 IL18 CCL2
